Source: Rummagene, which extracts columns of genes from supplementary tables. Genes are given as human symbols even where the study used another organism, and not in the table's order.

Genes (990): AADACL2, AATF, ABCA4, ABCA8, ABCB5, ABCC8, ABI2, ABI3BP, ACAA2, ACKR2, ACO1, ACOD1, ACOT11, ACSBG2, ACSS2, ACTG2, ACVR2B, ADAM19, ADAM28, ADAM8, ADAMTS17, ADCY8, ADD2, ADGB, ADGRB1, ADGRG3, ADHFE1, ADPRHL1, ADRA2A, AEBP1, AGTPBP1, AHDC1, AHNAK2, AK3, AKAP8L, AKR1D1, ALDH1A1, ALDH3B1, ALDOC, ALKAL2, ALOX5, ALOX5AP, ALYREF, AMACR, ANG, ANGPTL7, ANKDD1B, ANKRD11, ANKRD22, ANO2, ANOS1, ANXA1, AOAH, APLNR, APOA1, APOD, APRT, ARHGAP15, ARHGEF17, ARID3B, ARL4C, ARPC1B, ARPC4, ARRDC3, ARSB, ARSK, ASAP3, ASIC1, ASNS, ASS1, ASXL2, ATAD3A, ATAT1, ATF7, ATIC, ATN1, ATP1B4, ATP5F1A, ATP6V0D2, ATP6V1H, AUTS2, B3GNT2, BARD1, BASP1, BATF3, BCAR1, BCAT1, BCL11A, BCL2L14, BCL9L, BCORL1, BHMT, BIN2, BMPR1B, BNIP3, BOP1, BPI, BRCA1, BRD2, BRINP3, BRIX1, BSN, BST1, BTG2, BTN1A1, BUD13, C1QA, C1QB, C1QC, C1R, C1S, C3AR1, C5AR1, C7, CA2, CA3, CA4, CA9, CACNA1A, CACNA1E, CALCR, CAMK2N1, CAMK2N2, CAPN2, CAPN3, CAPN5, CAPSL, CASC3, CAVIN2, CBLL1, CBX1, CBX5, CBX6, CCDC57, CCDC69, CCDC77, CCL28, CCL4, CCL5, CCNH, CCNO, CCR2, CCR5, CD14, CD180, CD244, CD274, CD300A, CD44, CD48, CD72, CD80, CD81, CD86, CDADC1, CDC37, CDC6, CDCA3, CDCA7, CDCP1, CDH2, CDH4, CDH6, CDK5RAP1, CDKL2, CDKN2C, CDYL, CEBPB, CENPC, CENPF, CENPK, CENPQ, CENPW, CEP78, CFAP263, CFAP91, CH25H, CHEK1, CHIA, CHRNA1, CHRNA6, CHST13, CILP, CITED4, CKAP2, CKLF, CLEC5A, CLIC5, CLSPN, CLTA, CMBL, CNTD1, CNTNAP1, COL10A1, COL1A1, COL24A1, COL7A1, COMT, COPZ1, COTL1, COX7C, CPLX2, CREB3, CREB3L1, CRISPLD2, CRMP1, CRTC2, CSF2RB, CSF3R, CSGALNACT1, CSMD2, CTBP2, CTSS, CUTA, CWF19L2, CXCR1, CXXC4, CYBB, CYP27A1, CYP8B1, CYSRT1, CYSTM1, DACH1, DAG1, DAPK3, DBN1, DCHS1, DCSTAMP, DCTN1, DCTN3, DDX23, DDX47, DGKQ, DGUOK, DHRS4, DHX36, DIAPH3, DIO2, DMBT1, DNA2, DNAAF10, DNAJB11, DNAJC2, DNAJC9, DNMT3A, DOCK2, DOCK8, DPF2, DSCC1, DTL, DUSP5, E2F7, EDN1, EDN2, EEF1A1, EEF1A2, EIF1AD, EIF4E2, EIF4G1, EIF4G3, ELOVL5, EMB, ENC1, ENO1, ENO2, ENPP3, EPHA5, EPPK1, ERAP1, ETFB, ETV7, EVI2B, EXO1, EXOC3L4, EYA2, F10, F13A1, FABP3, FABP5, FAM107B, FAM222B, FBN3, FBRSL1, FBXL15, FBXO15, FEN1, FES, FGF14, FHL5, FKBP10, FKBP14, FKBP5, FKRP, FLNA, FLRT2, FLT3, FNDC1, FOSL2, FOXF2, FOXM1, FREM3, FST, FSTL1, FTO, FUT4, FUT7, FXYD2, FYB1, FZD10, G0S2, GABBR2, GABRB3, GADL1, GAK, GALNT14, GALT, GAPDH, GAR1, GAS2L3, GATA2, GATA3, GATAD2B, GCH1, GCNT1, GCNT4, GDF11, GDF7, GFI1, GFI1B, GID4, GINM1, GLIPR1, GLRX, GLUL, GNA14, GNAT3, GNG10, GPAT2, GPATCH4, GPATCH8, GPR132, GPR141, GPR82, GPX1, GPX8, GREB1L, GRIK1, GSE1, GSR, GSTA3, GZMA, HACD4, HASPIN, HAUS3, HBE1, HBG2, HCK, HDGF, HDHD2, HEG1, HEMGN, HEPH, HEPHL1, HEXB, HEXIM1, HIGD2A, HINT1, HJURP, HK2, HLA-DRA, HMGB2, HMGN2, HMMR, HNRNPA0, HNRNPA2B1, HNRNPA3, HNRNPD, HNRNPH1, HNRNPH3, HNRNPK, HNRNPM, HNRNPUL1, HOPX, HOXA2, HOXA3, HOXA4, HOXB8, HOXC4, HPGDS, HPS5, HSBP1L1, HSP90B1, HSPB1, HSPG2, HTR1E, HYPK, IAH1, IDUA, IFITM10, IGSF1, IGSF6, IGSF9B, IHH, IKBIP, IKBKE, IL13RA1, IL13RA2, IL16, IL17RA, IL18, IL18RAP, IL1B, IL1R2, IL1RAP, IL1RAPL1, IL20RA, IL22RA2, IL2RG, IL33R, IL36R, IL4I1, IL6R, IMPA2, INHBB, INIP, INPP1, INPPL1, INTS3, IPCEF1, IQGAP2, IRF5, IRF9, ISY1, ITGB2, ITPRID1, JAKMIP1, JPH1, KCNA1, KCNAB2, KCNJ2, KCNJ4, KCNJ5, KHSRP, KIAA0825, KIAA1549L, KIF15, KIF18B, KIF1A, KIF20A, KIF4A, KLF15, KLHL25, KNL1, KNTC1, KPNB1, KRT8, KRT80, LACC1, LAMC3, LAMTOR1, LAPTM4B, LAPTM5, LBH, LCAT, LCN8, LCP1, LDB1, LDHA, LECT2, LHFPL5, LIMCH1, LIPI, LLPH, LMNB2, LMOD1, LPXN, LRR1, LRRC15, LRRC75A, LSM14A, LY86, LY96, LYAR, LYRM7, LYSMD4, LYZ, LZTS1, MACF1, MACROH2A2, MADCAM1, MAF, MAP1S, MAP3K1, MAP3K6, MAP4, MAP4K4, MAP7D1, MAPK11, MAPT, MARCHF1, MARCO, MASTL, MAX, MBD3, MCAM, MCM2, MCM3, MCM4, MCM5, MCM6, MCMDC2, MCTP1, MECR, MED14, MED4, MEIS2, METTL6, MGAM, MGLL, MGST1, MGST2, MISP, MKI67, MLKL, MMP1, MMP14, MMP27, MMP9, MORC2, MORN3, MORN4, MORN5, MPHOSPH10, MPHOSPH8, MPZL2, MRI1, MRPL17, MRPL20, MRPL4, MRPL50, MRPS12, MRTO4, MS4A15, MSC, MSH3, MST1, MT-ATP6, MT-ATP8, MT-CO1, MT-CO2, MT-CO3, MT-CYB, MT-ND1, MT-ND2, MT-ND3, MT-ND4, MT-ND4L, MT-ND5, MT-ND6, MT3, MT4, MTBP, MTCL2, MTREX, MTSS2, MXD3, MYBL1, MYH15, MYL9, MYO10, MYO18A, MYO1F, MYPOP, NALF2, NASP, NAV1, NCF1, NCF2, NCF4, NCKAP1L, NCOA1, NCOR2, NDC80, NDRG4, NDUFB7, NDUFS4, NEFL, NELL1, NES, NEURL1B, NEXN, NFAM1, NFIC, NFIL3, NFIX, NFKBIE, NHERF1, NHSL3, NID2, NIN, NKAP, NKD1, NKX6-3, NLRC5, NMNAT3, NOS3, NOTCH1, NPTX2, NR1H4, NRBP2, NSA2, NSDHL, NSMF, NSRP1, NUCLEOLIN, NUDT12, NUDT2, NUF2, NUMA1, NUSAP1, OAZ1, ODF2L, OLFML2B, OMG, OPCML, P2RX4, P2RY4, PABPC1, PAF1, PAFAH2, PAMR1, PANX2, PAOX, PAPLN, PAPSS2, PATL1, PATL2, PBXIP1, PCDH18, PCDH7, PCDHGA2, PCDHGC3, PCOLCE, PDCD1LG2, PDE6B, PDK4, PDXK, PDZRN4, PEX11G, PFDN2, PGAM5, PGAP4, PGF, PGGT1B, PHC2, PHLDA2, PHLDA3, PI16, PIANP, PIGG, PIK3AP1, PIK3CD, PIK3R5, PINLYP, PLA2G5, PLAAT1, PLCG1, PLCXD1, PLD4, PLEKHA2, PLG, PLK4, PLN, PLSCR1, PNN, PNRC2, POM121, POP5, PPIF, PPM1G, PPP1R3E, PPRC1, PRAM1, PRDM16, PRDM2, PRKG2, PRNP, PROK2, PROSER1, PRPF38B, PRR5, PRUNE2, PRXL2C, PSMG4, PSTPIP1, PSTPIP2, PTAFR, PTGS2, PTHLH, PTK2B, PTMA, PTMS, PTPN6, PTPRG, PTPRR, R3HDM2, RAB32, RAB3C, RAB6A, RAC2, RAD52, RAD54B, RAI1, RANBP1, RAP1GAP, RAPH1, RASA4, RASAL1, RASSF2, RASSF5, RBBP6, RBM38, RBM8A, RBMS2, RCC1, RCN1, RELT, RERE, RETREG2, RGS13, RGS14, RGS19, RGS5, RIPK3, RIPOR2, RLN1, RNF157, RNF208, RNF44, RP1, RPL17, RPL22, RPL34, RPL36, RPL37, RPL37A, RPL8, RPP25L, RPRD2, RPS14, RPS20, RPS21, RPS6, RPS6KA2, RPS7, RRM2, RRP15, RUNX3, RXFP1, RYR1, RYR3, S100A6, S100A9, S1PR2, SAFB2, SAMD11, SAMD4A, SAMHD1, SAMSN1, SASH3, SBK1, SC5D, SCAF4, SCEL, SCNN1D, SCUBE2, SDHAF1, SDK2, SELENBP1, SEPTIN11, SERPINB1, SERPINB10, SERPINF2, SERTAD2, SERTM1, SETD9, SF3B4, SFXN1, SGCE, SGO1, SHANK2, SHANK3, SHROOM4, SIRPA, SLA, SLBP, SLC11A1, SLC12A5, SLC13A2, SLC13A5, SLC14A2, SLC16A3, SLC1A6, SLC20A1, SLC25A29, SLC2A3, SLC2A5, SLC2A6, SLC2A9, SLC31A1, SLC35F2, SLC35F6, SLC39A1, SLC43A2, SLC46A2, SLC4A1, SLC6A12, SLC6A13, SLC7A5, SLC7A6, SLC9A1, SLCO4A1, SLCO4C1, SLITRK5, SMARCA4, SMC1A, SMC4, SMIM3, SNAI2, SNAP25, SNRPC, SNRPE, SOBP, SOCS3, SOD3, SOX17, SOX18, SOX6, SP2, SPAG5, SPAM1, SPC25, SPEN, SPI1, SPINK2, SPINK4, SPNS3, SPOCK1, SPON2, SPTB, SREBF1, SRGN, SSBP1, SSBP3, ST8SIA5, ST8SIA6, STING1, STMN1, STX11, STX5, STXBP1, SUOX, SURF6, SV2A, SV2B, SYCN, SYDE1, SYK, SYPL2, SYT15, TAAR1, TACR1, TAF4B, TAF6, TAFA3, TALDO1, TBX2, TBXAS1, TCF4, TCF7, TCF7L1, TENM4, TERF1, TESMIN, TET3, TF, TFE3, TFEC, TFPI2, TGFA, TGM3, TGM4, THEMIS2, THSD7B, TIFA, TK1, TLR4, TLR7, TM2D2, TMC5, TMC7, TMEM123, TMEM127, TMEM150C, TMEM154, TMEM156, TMEM167A, TMEM170B, TMEM175, TMEM35B, TMOD1, TMOD4, TMPRSS7, TNC, TNFAIP3, TNRC6B, TNS1, TNS2, TOMM5, TOP2A, TOPAZ1, TOX2, TRIM14, TRIM36, TRMT10B, TRPM2, TRPM6, TSKU, TSLIG3B, TSPAN13, TSPAN3, TSPAN8, TUBA4B, TUBB, TUSC1, TVP23A, TXN, TXNL1, TYMS, UBAP2, UBAP2L, UBE2J1, UGP2, UGT8, UHRF1, UPP1, UPP2, USP18, USP35, UTP15, UTP3, VASH2, VCAM1, VEPH1, VGLL3, VLDLR, VNN1, VWA2, VWA3A, VWF, WDHD1, WDR76, WIPF2, WNK2, WNK4, WNT3A, WNT7A, XDH, XYLT1, YJU2B, ZAR1, ZBTB7A, ZBTB9, ZC3H12A, ZC3H13, ZCCHC9, ZFAND5, ZFHX3, ZFP36L1, ZFPM1, ZNF362, ZNF414, ZNF503, ZNF593, ZNF609, ZNF628, ZNF638, ZNF687, ZNF703, ZP1
Column: Data_Sheet_2.xlsx-P-C_vs_PmCQ2-P-Name
Caption: also found in PmQ infection vs. PmCQ2. The full gene list is displayed in **Supplementary Table 2**  Click here for additional data file

Genes (1191): AADACL2, AASS, ABCA4, ABCA8, ABCC8, ABI2, ABI3BP, ABLIM2, ABLIM3, ACKR2, ACKR3, ACKR4, ACKR5, ACO1, ACOD1, ACSL4, ACSL5, ACSS2, ACTA1, ACTC1, ACTG2, ACVR2B, ADAM28, ADAM8, ADAMTS14, ADAMTS17, ADAMTSL1, ADAMTSL2, ADAP1, ADCY1, ADCY8, ADD2, ADGRB1, ADGRF4, ADGRF5, ADGRG1, ADGRG3, ADGRG6, ADPGK, ADRA1A, ADRA2A, ADSS2, AEBP1, AGPAT4, AHDC1, AHNAK2, AJAP1, AKAP8L, ALDH1A1, ALDH1A3, ALKAL2, ALOX5, ALOX5AP, ALPK1, ALPK3, ALYREF, ANG, ANGPTL7, ANKRD11, ANKRD16, ANO2, ANO6, ANOS1, ANTKMT, ANXA1, ANXA10, AOAH, AP1S3, APAF1, APBA2, APCDD1L, APLNR, APOA1, APOB, APOD, APOLD1, AREG, ARHGAP20, ARHGAP22, ARHGAP8, ARHGEF17, ARHGEF38, ARHGEF39, ARID5A, ARK2C, ARL4C, ARPC1B, ARPC4, ARRDC3, ASAP3, ASIC1, ASNS, ASS1, ASXL2, ATAD3A, ATAT1, ATF3, ATF7, ATN1, ATP10B, ATP10D, ATP1B4, ATP6V0A4, ATP6V0D2, AUTS2, AXIN2, B3GALT2, B3GNT2, BARD1, BATF3, BBOX1, BCAT1, BCL11A, BCL2A1, BCL2L14, BCL6, BCO1, BCOR, BCORL1, BDH1, BDKRB1, BEAN1, BEST4, BHMT, BIRC2, BMP2, BNIP3, BOC, BOK, BOP1, BPI, BRD2, BRINP3, BSN, BST1, BTG2, BUD13, C1QA, C1QB, C1QC, C1R, C1S, C2CD4C, C3AR1, C5, C7, CA2, CA4, CACFD1, CACNA1E, CACNG4, CACNG5, CADPS, CALCOCO2, CALCR, CALHM6, CAMK2N1, CAMK2N2, CAPN14, CAPN2, CAPN3, CAPSL, CASP7, CASP8, CAVIN2, CBLL1, CBX1, CBX5, CBX6, CCDC122, CCDC146, CCDC57, CCDC69, CCDC77, CCL19, CCNE2, CCNO, CCR2, CCR5, CD180, CD2, CD200R1, CD274, CD300A, CD38, CD44, CD48, CD69, CD80, CD81, CD86, CDCA7, CDCA7L, CDH2, CDH4, CDH6, CDHR1, CDK18, CDK5RAP1, CDKL2, CDKN1A, CDKN2B, CDYL, CEBPB, CEBPD, CELSR2, CEMIP, CENPC, CENPQ, CH25H, CHAC1, CHEK1, CHRNA6, CHST13, CHST4, CIART, CIB2, CILP, CISH, CLEC5A, CLSPN, CMBL, CMPK2, CMTR1, CNTNAP1, COBL, COL13A1, COL18A1, COL1A1, COL1A2, COL21A1, COL5A1, COL7A1, COMT, COPZ1, COTL1, COX7C, CP, CPAP, CPLX1, CPLX2, CPNE4, CREB3, CREB3L1, CREM, CRH, CRHR2, CRISP2, CRISPLD2, CRLF1, CRMP1, CROCC, CRTC2, CSF1, CSF2RB, CSGALNACT1, CSRNP2, CTSC, CTSS, CUBN, CUEDC2, CUX2, CXCR1, CXCR4, CYBB, CYP1A1, CYP27A1, CYP7B1, CYP8B1, CYSTM1, CYTH4, DAAM1, DAB2, DACH1, DAG1, DALRD3, DAPK3, DAPP1, DAZAP2, DBN1, DCHS1, DCLK3, DCSTAMP, DCTN1, DCX, DDC, DDIT4, DDX47, DDX60, DGKK, DGKQ, DGUOK, DHRS3, DHX36, DIO2, DISP3, DMBT1, DMGDH, DNAAF10, DNMT3A, DOCK2, DOCK8, DOCK9, DTL, DTX3L, DYSF, DYTN, E2F1, E2F7, EAF2, EDN1, EDN2, EDN3, EDNRB, EEF1A1, EEF1A2, EIF2AK2, EIF3E, EIF4E2, EIF4G1, ELF3, ELN, ELOVL5, ENDOV, ENO1, ENO2, ENPP3, EPG5, EPHX1, EPPK1, EPSTI1, ERAP1, EREG, ESPN, ETFB, ETNPPL, ETV6, ETV7, EVA1C, EVI2B, EXO1, EXOC3L4, F10, F13A1, F3, FABP7, FAM107A, FAM107B, FAM13A, FAM162B, FAM167A, FAM43A, FAS, FBN2, FBXL15, FBXO32, FER1L6, FGA, FGF14, FGG, FGL2, FHDC1, FIBIN, FJX1, FKBP10, FKBP14, FKBP5, FKBP6, FKRP, FLNA, FLRT2, FLVCR2, FNDC1, FOS, FOSL2, FOXA1, FOXC2, FOXF2, FOXN1, FSTL1, FUT7, FXYD2, FYB1, FZD10, FZD8, G0S2, GABRA1, GABRB3, GAD1, GADD45B, GADL1, GAK, GALNT17, GALNT9, GALR2, GAPDH, GAR1, GAS2L2, GASK1A, GASK1B, GATA2, GATA3, GATAD2B, GBE1, GCH1, GCNT4, GDAP1, GDF11, GDF7, GEM, GFI1, GFI1B, GFRA3, GGT1, GGT7, GIMAP1, GIMAP5, GINM1, GJA3, GJB2, GK, GLIPR1, GLIS2, GLRX, GLRX2, GLUL, GNAZ, GNG10, GNS, GPAA1, GPATCH4, GPATCH8, GPC1, GPC2, GPER1, GPHB5, GPR132, GPR183, GPR20, GPX1, GPX8, GREB1, GREB1L, GRIA3, GRIK1, GSE1, GSTA3, GUSB, HAVCR1, HBE1, HCK, HDAC7, HEBP2, HEG1, HELZ2, HEPH, HEPHL1, HEXIM1, HEYL, HHIP, HK1, HLX, HMOX1, HNF4G, HNRNPA0, HNRNPA2B1, HNRNPA3, HNRNPD, HNRNPH3, HNRNPUL1, HOPX, HOXA2, HOXA3, HOXA4, HPCA, HPGDS, HPS5, HS3ST3A1, HSBP1L1, HSD17B11, HSPA12B, HSPG2, HTR7, HYAL3, HYPK, IAH1, ICOSLG, IDUA, IER5, IFI35, IFIH1, IFIT5, IFITM5, IGFN1, IGSF1, IGSF3, IGSF6, IGSF9B, IHH, IKBKB, IKBKE, IL13RA1, IL13RA2, IL16, IL17RA, IL18R1, IL1R2, IL1RAP, IL20RA, IL22, IL22RA2, IL2RA, IL2RG, IL33R, IL36R, IL4I1, IL6, IMPA2, INPP5F, INTS3, IPPK, IQGAP2, IQSEC3, IRF1, IRF5, IRF7, IRF8, IRF9, ISM1, ISY1, ITGB6, ITIH3, ITIH5, JAKMIP1, JAML, JPH1, KATNB1, KAZALD1, KCNA1, KCNA5, KCNAB2, KCNB2, KCNF1, KCNG3, KCNH1, KCNH5, KCNJ15, KCNJ2, KCNJ4, KCNJ5, KCNK17, KCNQ3, KCNS3, KCNT2, KCTD17, KIF1A, KIRREL3, KLF15, KLHL14, KLHL4, KPNB1, KRT8, L1CAM, L3MBTL3, LACC1, LAMA2, LAMC3, LAMTOR1, LAPTM4B, LAPTM5, LBH, LCN8, LCP1, LDB1, LDHA, LDLR, LECT2, LFNG, LHFPL2, LHFPL5, LIMCH1, LIPA, LIPI, LMBR1L, LMCD1, LMOD1, LMOD3, LPIN1, LRATD1, LRR1, LRRC15, LRRC75A, LSM14A, LVRN, LY86, LY96, LYG2, LYSMD4, LYZ, LZTS1, MACF1, MACROH2A2, MADCAM1, MAF, MAFF, MAL, MAP1S, MAP3K14, MAP3K8, MAP4, MAP7D1, MAPK11, MAPT, MARCHF1, MARCKS, MARCO, MARVELD3, MAX, MBD3, MC5R, MCAM, MCM10, MCM2, MCM3, MCM4, MCM5, MCM6, MCM9, MCMDC2, MCTP2, MED14, MEIS2, METTL27, METTL6, MEX3B, MGAM, MGLL, MGST1, MGST2, MID2, MILR1, MINAR1, MITD1, MLKL, MMP14, MMP27, MMP28, MMP7, MOB3B, MOV10, MPZL2, MRI1, MRPL4, MRPL50, MRPS6, MRTFB, MRTO4, MS4A15, MSC, MST1, MT-ATP6, MT-ATP8, MT-CO1, MT-CO2, MT-CYB, MT-ND1, MT-ND2, MT-ND4, MT-ND4L, MT-ND5, MT-ND6, MT3, MT4, MTCL2, MTSS2, MTTP, MUC13, MXRA5, MYBL1, MYCN, MYD88, MYH15, MYL4, MYL9, MYO10, MYO18A, MYO1F, MYO3A, MYO7A, NACAD, NADK, NALF2, NAMPT, NASP, NAV1, NCF2, NCF4, NCKAP1L, NCOA1, NCOR2, NDRG1, NDRG4, NDST4, NELL1, NES, NEXN, NFAM1, NFIC, NFIL3, NFIX, NHSL2, NHSL3, NID2, NIF3L1, NINJ1, NKAIN2, NKD1, NLRC5, NMI, NOS3, NOTCH1, NOX1, NPNT, NPTX2, NR1H4, NRIP3, NSA2, NSD1, NSDHL, NSRP1, NT5C1A, NT5C1B, NTNG2, NTRK3, NUCLEOLIN, NUDT2, NUMA1, NYAP2, OASL, OAZ1, OGFR, OLFML2B, OPCML, ORM1, OSBPL5, OSTM1, OTUD7A, P2RX4, P2RX7, P2RY4, PABPC1, PAK4, PAMR1, PANX2, PAPLN, PAPSS2, PAQR9, PARP12, PARP14, PARP9, PATL1, PBXIP1, PC, PCDH18, PCDH19, PCDH7, PCDH9, PCDHAC2, PCDHGA2, PCDHGC3, PCNP, PCOLCE, PDCD4, PDE4B, PDE6B, PDE9A, PDK4, PDLIM7, PDXK, PDZRN4, PFDN2, PFDN4, PGAM5, PGR, PHC2, PHF11, PHLDA3, PIANP, PIK3AP1, PIK3C2B, PIK3CB, PIK3CD, PIK3R5, PIM1, PIM3, PKIB, PLA2G4E, PLA2G5, PLA2G6, PLAAT1, PLAU, PLCG1, PLCXD3, PLEKHA7, PLG, PLIN5, PLN, PLSCR1, PLVAP, PLXNC1, PMAIP1, PMEPA1, PML, PNN, PNRC2, POLE, PPFIA2, PPM1G, PPM1J, PPP1R14C, PPP1R3E, PPRC1, PRAM1, PRDM16, PRDM2, PRDX1, PRKAA2, PRKAG1, PROCR, PRODH, PROK2, PROM1, PROSER1, PRR5, PRRG4, PSMB5, PSMG4, PSTPIP1, PSTPIP2, PTAFR, PTBP3, PTCH2, PTK2B, PTMA, PTMS, PTPN13, PTPN2, PTPRC, PTPRF, PTPRG, PTPRN2, PTPRT, PTX3, PXDNL, R3HDM2, RAB17, RAB32, RAB38, RAB3C, RAB6A, RAC2, RANBP1, RANBP3L, RAPH1, RASA4, RASD1, RASGEF1A, RASL11B, RASSF5, RBBP6, RBFOX2, RBM38, RBM43, RBM44, RBMS2, RBPMS2, RCAN2, RCN1, RCSD1, RD3, RELT, RENBP, RERE, RERGL, RETREG2, RFFL, RGS1, RGS14, RHOBTB2, RHPN2, RIMS1, RIPK2, RIPK3, RIPOR2, RIPPLY3, RLN1, RNF144B, RNF19B, RNF213, RNF24, RPL22, RPL8, RPRD2, RPS21, RPS6KA2, RRBP1, RRM2, RTN1, RTN4R, RUBCNL, RUNX3, RUSC1, RXFP1, RXFP3, RXRG, RYR1, S100A6, S100A9, S1PR2, SALL1, SAMD11, SAMD9L, SAMHD1, SAMSN1, SART3, SASH3, SC5D, SCEL, SCN3B, SCNN1D, SCUBE2, SCUBE3, SDCBP, SDHAF1, SDK2, SELE, SELENBP1, SEMA6B, SEMA7A, SEPTIN11, SERPINA3, SERPINB1, SERPINB10, SERPINB12, SERPINF2, SERTM1, SESN1, SF3B4, SH3GL2, SH3PXD2A, SHANK2, SHANK3, SHISA3, SHMT1, SHROOM1, SHROOM4, SIK1, SIRPA, SLA, SLC11A1, SLC13A1, SLC13A5, SLC15A2, SLC16A3, SLC18A2, SLC19A3, SLC1A6, SLC20A1, SLC25A29, SLC25A47, SLC2A12, SLC2A3, SLC2A6, SLC2A9, SLC31A2, SLC35D2, SLC35F1, SLC43A2, SLC46A2, SLC4A1, SLC51B, SLC5A9, SLC6A13, SLC6A4, SLC7A11, SLC7A5, SLC7A6, SLCO2B1, SLCO4A1, SLCO4C1, SLIT1, SLITRK5, SMAD6, SMARCA4, SMC1A, SMCHD1, SMIM3, SNAI1, SNAI2, SNAP25, SNRPE, SNX10, SOBP, SOCS1, SOCS3, SORBS1, SOX18, SOX9, SP2, SPAG1, SPAM1, SPART, SPEN, SPI1, SPINK2, SPINK4, SPINK7, SPON1, SPRY1, SPRY4, SPTB, SPTBN5, SQSTM1, SREBF1, SRGN, SSBP1, SSTR3, ST8SIA6, STARD5, STAT1, STAT2, STAT3, STAT5B, STEAP4, STING1, STK35, STOML1, STRIP2, STX11, STXBP1, SULF1, SULT1E1, SUOX, SV2A, SVOPL, SYCN, SYDE1, SYNJ2BP, SYNPO, TAAR1, TAF6, TAFA2, TAFA3, TAGLN, TALDO1, TAP1, TAPBP, TAPBPL, TASOR2, TBC1D2B, TBKBP1, TBX2, TBX3, TBX4, TBXAS1, TCF15, TCF4, TCF7L1, TDRD6, TENM4, TESK2, TET3, TF, TFAP4, TFPI2, TGFB2, TGM2, TGM3, TGM4, THEMIS2, THSD1, THSD7A, THSD7B, TIFA, TIPARP, TJP3, TKT, TLR4, TMC5, TMC7, TMCC3, TMEM117, TMEM123, TMEM132E, TMEM140, TMEM150C, TMEM156, TMEM170B, TMEM255A, TMEM35B, TMEM59L, TMOD2, TMOD4, TMPRSS13, TMPRSS4, TMPRSS7, TNC, TNFAIP2, TNFRSF11B, TNFRSF1A, TNFRSF6B, TNFSF4, TNIP2, TNIP3, TNNT2, TNS1, TNS2, TOX2, TPH1, TRAF1, TRAFD1, TRANK1, TRDN, TRHDE, TRIM25, TRPC3, TRPM6, TSLIG3B, TSPAN13, TSPAN3, TSPAN8, TTLL9, TTPA, TUBA4B, TUBB, TULP1, TVP23A, TXN, TYRO3, UBAP2L, UBE2L6, UGP2, UNC5D, UPP1, UPP2, USP18, UTP3, VASH2, VASN, VCAM1, VGLL3, VMP1, VNN1, VPS26B, VWA3A, VWF, WDFY2, WDHD1, WDPCP, WDR76, WDR86, WIPF2, WNK2, WNT3A, WNT7A, WNT9A, WSCD1, WSCD2, XDH, XKRX, XYLT1, ZBTB47, ZBTB7A, ZC3H12C, ZC3HAV1, ZDHHC20, ZDHHC4, ZFHX3, ZFPM1, ZNF362, ZNF414, ZNF488, ZNF503, ZNF536, ZNF593, ZNF609, ZNF628, ZNF703, ZNFX1, ZP1, ZPLD1
Column: Data_Sheet_2.xlsx-P-C_vs_PmQ-P-Name
Caption: also found in PmQ infection vs. PmCQ2. The full gene list is displayed in **Supplementary Table 2**  Click here for additional data file

Genes (204): ABHD3, ACKR4, ACTA1, ACTC1, ADCY1, ALB, ALDH3B1, APAF1, APOA1, APOB, ARHGEF38, ARID5A, ASS1, ATF3, B3GALT2, BANK1, BATF3, BBOX1, BCO1, BIRC2, BLK, BRICD5, BUB1B, CA3, CAPN14, CASP8, CCL19, CD200R1, CD274, CD72, CDKN2C, CEBPD, CENPE, CHAC1, CHST12, CHST4, CIART, CIB2, CLDN10, CMBL, CMTR1, CRH, CRHR1, DDC, DEPDC1, DIAPH3, DIRAS2, DPP10, DTX3L, EDN2, EIF2AK2, EPSTI1, ETV7, FABP5, FANCB, FGA, FGG, FKBP5, FOS, GALR2, GAS2L2, GASK1B, GBE1, GIMAP1, GIMAP5, GPR82, HELZ2, HEMGN, HMMR, HNRNPK, HOXB1, HSPA12B, HSPA2, HTR1B, IFI35, IFIH1, IFIT5, IKBIP, IL15RA, IL22, IL6, IRF1, IRF7, IRF8, IRF9, ITIH3, ITIH5, KAZALD1, KCNA3, KCNJ12, KCNJ5, KCNQ3, KCNS3, KCNT2, KIAA1958, KIF18B, KRT15, KRT19, LACC1, LIPC, LRATD1, LRRTM4, MADCAM1, MAL, MEGF11, MEIG1, MGAT5B, MINDY3, MITD1, MSC, MUC13, MYOM1, MYOM3, NAMPT, NANP, NBN, NCAM2, NDC80, NEK2, NLRC5, NMI, NMUR1, NOX1, NR5A2, NYAP2, OGFR, OTUD4, P2RX7, PARP12, PARP14, PARP9, PDK4, PHF11, PIM3, PLA2G6, PLAU, PLD4, PLK1, PMAIP1, PML, PPM1J, PPP1R14C, PRKG2, RAB17, RASD1, RGS1, RGS5, RHOBTB3, RIPPLY3, RNF144B, RNF19B, RNF213, RNF24, S100A14, SALL1, SAMD9L, SAMHD1, SEMA6A, SEMA7A, SERPINA3, SGO1, SHROOM1, SLC15A2, SLC25A29, SLC25A47, SLC2A12, SLC35D2, SLC51B, SMCHD1, SNX10, SOCS1, SOD3, SOX17, SPAG5, SPAM1, ST8SIA5, STAT1, STAT2, SV2B, TAP1, TAP2, TFAP2C, TFF2, TGM2, TIFA, TMEM140, TOPAZ1, TPH1, TRAFD1, TRANK1, TRIM25, TULP1, UBAP2, UBE2L6, USP18, VCAM1, VEPH1, XKRX, ZBTB7C, ZC3HAV1, ZDHHC4, ZNF488, ZNFX1, ZPLD1
Column: Data_Sheet_2.xlsx-PmQ_P_vs__PmCQ2_P-Name
Caption: also found in PmQ infection vs. PmCQ2. The full gene list is displayed in **Supplementary Table 2**  Click here for additional data file

Paper: PMC7433353
